Source: Rummagene, which extracts columns of genes from supplementary tables. Genes are given as human symbols even where the study used another organism, and not in the table's order.

Genes (5): CYP3A4 EGFR EZH2 GSK3B MAPK1
Column: 13148_2026_2222_MOESM1_ESM.docx-12-Target

Paper: PMC13772518
